Source: Rummagene, which extracts columns of genes from supplementary tables. Genes are given as human symbols even where the study used another organism, and not in the table's order.

Genes (11): SLCO1B1 CYP3A4 CYP2C8 CYP2D6 SLC47A2 CYP2C9 SLC47A1 SLCO1B3 ABCG2 CYP2B6 CYP2C19
Column: main.nxml--Parameters
Caption: membrane-associated drug transporters that are recommended for routine investigation by the US FDA [37] (**Table 1**)  Localization of selected clinically relevant drug-metabolizing enzymes and membrane-associated drug transporters in human lung, brain, and testisaDrug-metabolizing enzymesCYP2B6CYP2C8CYP2C9CYP2C19CYP2D6CYP3A4Membrane-associated drug transportersBCRPOCT2OATP1B1OATP1B3MATE1MATE2-KOAT1

Paper: PMC9510059
